Source: Rummagene, which extracts columns of genes from supplementary tables. Genes are given as human symbols even where the study used another organism, and not in the table's order.

Genes (16): VSIG2, OCA2, SACK1D, CDC42EP5, TMPRSS4, ST3GAL5, SPOCD1, FAM3D, CDCA5, SLC14A1, CAPNS2, HSD17B2, BTBD16, ANXA10, BCAS1, S100A8
Column: jcav16p1066.nxml-Table_3-Genes

Paper: PMC11786032
